Paper: PMC9226089
Gene lists read by software from the paper's tables and supplementary files (Rummagene). Names were converted to human gene symbols, whatever the organism studied; row order is not kept.

Column: 18_2022_4364_MOESM5_ESM.xls-FMOD_vs_Control-Unnamed_1
Caption: Supplementary Table 3: List of significantly upregulated and downregulated genes in Cl.2A cells following FMOD and SOX2 knockout (XLS 166 KB)
Genes (80): AKR1C3, ALDH6A1, AMN1, APOE, ARMH4, ARNT2, BCHE, BTBD8, CA14, CCNB1IP1, CCNJL, CDC25C, CHN1, CLEC2B, COL11A2, CRTAC1, CST1, CTSK, CXCL1, CYP51A1, DEPDC1, DLGAP5, ELMO1, FKBP7, FLRT3, FMO4, FMOD, FSTL5, GABRG3, GAPDHS, GJB1, HMGA2, HSD17B12, HTR2B, IL13RA2, IL36B, INPP4B, ITIH5, LIF, LRRC17, MFSD6, MGAM2, MGAT4C, MLIP, MLLT11, MME, MMP1, MYOC, MYOF, NALCN, NCAM2, NRG4, PKD1L2, PMEL, PNPLA3, POSTN, PROM1, PTGR1, RAB3B, RASGRP1, RFTN2, RIMBP2, RPS6KA5, RUMY1, RUMY2, RUMY4, SEMA3D, SERPINB8, SLC16A6, SLC27A3, SLC9C1, SPP1, SPRR2D, SRR, STC1, TNNI3K, TOX, VAV3, ZNF570, ZNF711

Column: 18_2022_4364_MOESM5_ESM.xls-Sox2_vs_Control-Unnamed_1
Caption: Supplementary Table 3: List of significantly upregulated and downregulated genes in Cl.2A cells following FMOD and SOX2 knockout (XLS 166 KB)
Genes (99): ABCB5, ADAMTS4, AGMO, ALDH3B2, ATP1A3, BCHE, C1QTNF3, CA14, CA5B, CDCA7L, CLDN1, COL11A1, CST1, CTSK, CXCL1, DCLK1, EGR1, EMP1, ENTHD1, EPB41L4B, ERP27, EVI2A, F2RL2, FAP, FHL2, FKBP7, FLVCR2, GALM, GALNT3, GAPDHS, GFRA2, GJB1, GRAP2, GRIN2B, GRK3, HPSE2, HTR2B, IL13RA2, IL7R, ILDR2, INPP4B, ITGB8, ITPKB, ITPR1, KCNJ10, KIF17, KLHL9, LIFR, LRRTM2, MAL2, MEIOB, MGAM2, MGP, MME, MMP14, MUC7, MYO5B, MYOC, MYOF, MYOZ2, NALCN, NRG4, NRN1, OCA2, OR5J2, PCSK5, PDE1A, PIM1, PLAG1, PMEL, PNLIPRP3, POSTN, PROM1, RARB, RFTN2, RGS1, RHCE, RNASE1, ROPN1L, SCRG1, SERPINF1, SLAMF9, SLC25A27, SLC27A3, SLC35B3, SLC5A4, SLC9C1, SPP1, SPRR2D, STC1, SYNC, TAF7L, TBXAS1, TCN2, TESC, TLR1, TMEM45A, TTC39B, VAV3

Column: 18_2022_4364_MOESM5_ESM.xls-Sox2_FMOD_vs_Control-Unnamed_1
Caption: Supplementary Table 3: List of significantly upregulated and downregulated genes in Cl.2A cells following FMOD and SOX2 knockout (XLS 166 KB)
Genes (530): A2M, ABCA5, ABHD4, ACSF2, ACVR1C, ADAM12, ADAM23, ADAMTS4, ADAMTS9, ADSS1, AEBP1, AFF2, AGMO, AKAP6, AKR1C3, ALDH1A1, ALG1, AMN1, ANK2, ANKRD29, ANKRD44, ANKS1B, AOX1, AP3M2, APBB1IP, APOBEC3B, ARHGAP29, ARHGAP42, ARHGDIB, ARL4C, ARMH4, ASB11, ASPM, ATF5, ATG4C, ATP6V1E2, AXL, B3GALT1, BAALC, BAG1, BASP1, BCHE, BCL2L1, BDNF, BEND7, BHLHE41, BLOC1S5, BMERB1, BMP6, BORA, BRCA2, BTBD8, BTN2A2, BTN3A2, CA14, CA9, CADPS, CALB2, CAPG, CBLN1, CBR4, CCBE1, CCDC102B, CCDC149, CCDC191, CCDC92, CCL2, CCNA2, CCNB1IP1, CCNB2, CCNJL, CD109, CD163L1, CD22, CD24, CD36, CDC25C, CDC7, CDH13, CENPF, CEP170, CEP44, CEP78, CERK, CERS1, CHCHD10, CHEK2, CHN1, CHRNA6, CIMAP1C, CLCA2, CLDN11, CLEC2B, CLIC2, CLU, CMTM5, CNTRL, COL11A1, COL11A2, COL5A1, COL6A2, CPA4, CPAP, CPM, CRIM1, CRTAC1, CSPG4, CST1, CST3, CST7, CTSD, CTSK, CYFIP2, CYP27A1, CYP51A1, DBF4, DBNDD2, DDAH1, DDRGK1, DDX60, DEFB126, DEPDC1, DHRS11, DIPK1A, DKK1, DLGAP5, DNER, DNMBP, DRAM1, DRD2, DSTYK, DYNLT2B, DYRK1B, EDA2R, EDIL3, EGFR, EHD2, ELL2, ELMO1, EMX2, ENTHD1, ENTPD6, EPGN, EPHA2, EPHA4, ERP27, ESM1, F2RL1, F2RL2, FAM13B, FAM171A1, FAM20C, FAM89B, FARP2, FBLN1, FBXO43, FCGR2B, FDCSP, FGF12, FKBP1A, FKBP7, FMO4, FMOD, FOLH1, FOSL2, FREM1, FRMD6, FXYD3, G2E3, GABRA2, GABRA3, GABRG3, GALNT3, GAPDHS, GAS7, GATA4, GBP1, GBP2, GCLM, GDPGP1, GLIPR1, GMNN, GMPR, GNG4, GNG7, GPRC5A, GPSM2, GRAMD1B, GRAMD1C, GRAP2, GRIK2, GRIP1, GTSE1, GYS1, HAPLN1, HAS2, HEATR5A, HELZ, HLA-DRB1, HLTF, HM13, HMCN1, HMGB2, HMGCR, HMOX1, HPSE2, HSD17B12, HSPA4L, HSPB8, HSPG2, HTN1, HTR2B, ID1, IFITM10, IFNE, IGFBP5, IGFBP6, IL13RA2, IL1B, IL31RA, IL4R, IL6, IL7R, INPP4B, INPP5F, ITGA11, ITGA2, ITGA3, ITGB3BP, ITGB4, ITGBL1, ITIH6, ITPRID2, IVNS1ABP, JAM2, JAM3, JPH1, KBTBD8, KCNAB1, KCNH1, KCNMA1, KCTD11, KDM1B, KIAA1217, KIF14, KIF2C, KLF7, KLHL27, KREMEN1, KRT81, KRTAP1-5, KRTAP2-1, KRTAP2-2, KRTAP2-3, KYNU, L1CAM, LAMA3, LAMA5, LAMB3, LAMC2, LAPTM5, LBH, LEMD1, LIF, LIMCH1, LIMK1, LONRF1, LPAR6, LRP2, LRRC17, LRRC49, LRRIQ1, LRRTM4, LURAP1L, LYPD1, LYZ, MAD2L1BP, MAG, MANEAL, MAP2, MAPKAPK3, MAT2A, MBOAT1, MBOAT7, MCF2L, MET, MGST1, MLLT11, MMP1, MMP13, MMP15, MOB3A, MPZ, MR1, MSH5, MYO10, MYOC, MYPN, NALCN, NAPEPLD, NAV1, NCAM2, NCOA5, NDRG1, NEK2, NETO2, NNMT, NOX5, NR4A3, NRG1, NRP1, NSFL1C, NUDT6, NUF2, NUP205, OLFML2B, OPN3, OXR1, P2RX7, PARP3, PCBP3, PCDH11X, PCDH7, PCDHB10, PCDHB13, PCDHB14, PCDHB6, PCDHB8, PCSK5, PDCD1LG2, PDE1A, PDE4B, PDGFA, PELI2, PEX5L, PGM5, PHLDB2, PHLPP2, PI15, PI4K2A, PKD1L2, PKP2, PLA2G15, PLAC8, PLAUR, PLD1, PLEKHB1, PLOD2, PLXDC2, PLXND1, PMEL, PMP2, PNLIPRP3, POSTN, PPARGC1A, PPP1R12B, PPP2R5A, PRDM1, PRIMPOL, PRKAG2, PRNP, PRRT3, PRSS12, PSD3, PSRC1, PTGES, PTGR1, PTGS2, PTPRZ1, PTTG1, PYCARD, PYROXD2, PZP, RAB27B, RAB7B, RAD51B, RARB, RASSF2, RBBP5, RCAN2, RECK, RFTN2, RGS1, RGS12, RIPOR2, RLBP1, RNASE1, RNF122, RNF24, RNFT2, RORA, RTN1, RTP4, RUBCNL, RUMY1, RUMY2, RUMY3, RUMY4, RXRG, S100A16, SAMD9L, SCAI, SCARF2, SCRG1, SCUBE2, SDC4, SELENBP1, SELENOP, SELPLG, SEMA3D, SERPINA3, SERPINA5, SERPINB7, SERPINB8, SERPIND1, SESN3, SFRP1, SH3BGRL2, SH3D19, SIRPB1, SIRPD, SLAIN1, SLAMF7, SLAMF9, SLC12A8, SLC19A2, SLC25A27, SLC27A3, SLC2A1, SLC41A2, SLC6A6, SLC9C1, SMAGP, SMARCA1, SMOX, SMURF2, SNAI2, SNAP25, SOBP, SOD3, SOX2, SOX9, SPINK1, SPOCK1, SPP1, SPRED3, SPTLC3, SQLE, SRR, SRSF12, ST6GAL1, ST6GALNAC2, ST6GALNAC3, STARD13, STC1, STK17A, STMN1, STMN3, STPG1, STRA6, SULF2, SYCE2, SYNPO, TANC2, TAS2R30, TBC1D2, TBC1D20, TBXAS1, TC2N, TCF4, TCF7L1, TCN1, TENM3, TENM4, TFPI, TGDS, TGFA, TGFBI, TGM2, TINAGL1, TMEM106A, TMEM158, TMEM171, TMEM200A, TMEM229B, TMEM255B, TMEM40, TMEM45A, TNC, TNFAIP3, TNFAIP6, TNIK, TNNI3K, TOP2A, TOX, TPD52L1, TRIB3, TRIM22, TRPM8, TTC39B, TTC9, TTF2, TTK, TUBD1, UBE2T, UBR5, UCN2, UGT8, USP13, VAT1L, VEGFC, VEPH1, VGLL3, VPS13D, VPS54, VRK1, WDR45, WNT5A, XAGE1B, XYLT1, ZBTB10, ZBTB34, ZC3H6, ZDHHC2, ZNF25, ZNF280A, ZNF280B, ZNF391, ZNF689, ZNF711

Column: 18_2022_4364_MOESM1_ESM.doc-0-Gene
Caption: Supplementary file1 (DOC 67 KB)
Genes (6): BIRC5, BMP4, CDC20, FMOD, SOX2, ZEB2

Column: 18_2022_4364_MOESM3_ESM.xls-Cl_2A_vs_Cl_1A-Unnamed_1
Caption: Supplementary Table 1: List of significantly upregulated and downregulated genes comparing parental cell YUGEN8, metastatic indolent cell Cl.1A, and metastatic competent cells Cl.2A and Cl.2B (XLS 109 KB)
Genes (48): ABCA8, ACAT2, ADAMTS4, AGMO, ARHGAP6, ARL4C, BEND5, CCL2, CD200, CD22, CD96, CLDN1, CNTFR, COL11A1, CSF2RA, FMOD, GAREM1, GLIPR1, GNG11, HNMT, IGFBP5, IL13RA2, ITIH6, KLHDC8A, MGP, MYOC, NPPC, NRG4, OLFML2A, OLFML2B, PEG10, PLA1A, POSTN, PROM1, RLBP1, RNASE1, SELENBP1, SERPINA3, SERPINA5, SERPINF1, SGCE, STAG3, TC2N, TCN2, THBS2, TMT1B, TPD52L1, TRPM1

Column: 18_2022_4364_MOESM3_ESM.xls-Cl_2B_vs_Cl_1A-Unnamed_1
Genes (85): ABCA8, ACAT2, ADAMTS4, AGMO, AIM2, AKAP6, ALDH3B2, ANGPTL1, ANK3, ANKFN1, ARHGAP6, ARL4C, ARNT2, C1orf116, CADM4, CADPS, CCN2, CD22, CDH19, CGB8, CLDN1, CMTM5, CPNE7, CSF2RA, CTSK, DBP, ERP27, FABP7, FAM169A, FAP, FMOD, FSTL5, GAREM1, GNG11, GRIK2, GRIN2B, HCN1, HNMT, HTRA1, IL13RA2, ITIH6, LCP1, MEGF10, MGP, MME, MMP1, MMP24OS, MMP8, MPZ, MUC7, MYO5B, MYOC, NRG4, OLFML2A, OLFML2B, PEG10, PLTP, PMEL, PMP2, PREX1, QPRT, RGS1, RLBP1, RNASE1, SACK1B, SCG3, SEL1L3, SELENBP1, SERPINA3, SERPINA5, SGCE, SHISAL1, SLC35F1, SLC67A1, SLC6A9, SLC7A11, SLITRK6, SPTLC3, TC2N, THBS2, TMEM150C, TMT1B, TPD52L1, XYLT1, ZBTB20

Column: 18_2022_4364_MOESM3_ESM.xls-Cl_2A_vs_YUGEN8-Unnamed_1
Genes (61): ABCA8, ACAT2, ACP3, ADAMTS4, APOD, ARHGAP6, BEND5, C1S, CD68, CD96, CEMIP, CFH, CFI, CGB8, COL11A1, CSF2RA, CTSK, CTSS, EGR1, ENPP2, FAM169A, FAP, FMOD, FSCN1, GAPDHS, GLIPR1, GNG11, GPC6, H2BC14, HNMT, IGFBP5, IL13RA2, KLHDC8A, LAD1, MAGEA1, MGP, MLLT11, MYOC, NRG4, OLFML2A, OLFML3, PEG10, PLA1A, POSTN, RGS1, RLBP1, RNASE1, SELENBP1, SERPINA3, SERPINA5, SGCE, SOX8, SPATS1, SYT11, TC2N, TCN1, TCN2, THBS2, TINAGL1, TMT1B, VLDLR

Column: 18_2022_4364_MOESM3_ESM.xls-Cl_2B_vs_YUGEN8-Unnamed_1
Genes (90): ABCA8, ACAT2, ADAMTS4, ADCY7, AIM2, AKAP6, ANKFN1, APOD, ARHGAP6, C1orf116, CADM4, CCL2, CCN2, CCNF, CD68, CEMIP, CFH, CMTM5, CSF2RA, CTSK, CTSS, DMTN, EGR1, ENPP2, ERP27, FAM169A, FDCSP, FMOD, FSCN1, FST, FSTL5, GALNT5, GAREM1, GLIPR1, GNG11, GRIN2B, H1-5, H2BC14, H4C2, HCN1, HMGCS1, HNMT, IL13RA2, ITIH6, KIF15, LCP1, LIF, LOXL3, MAGEA1, MAP1B, MGP, MME, MMP8, MUC7, MYO5B, MYOC, NEIL3, NRG4, OLFML3, PEG10, PLTP, PMEL, PROCR, PTPRZ1, RASEF, RGS1, RLBP1, RNASE1, RUMY4, SACK1D, SCG3, SELENBP1, SERPINA3, SERPINA5, SGCE, SHISAL1, SLC6A9, SLC7A11, SLITRK6, SMARCA1, SOX8, SPTLC3, SYT11, TC2N, TCN1, THBS2, TMT1B, TPD52L1, UCN2, VLDLR

Column: 18_2022_4364_MOESM3_ESM.xls-Cl_2B_vs_Cl_2A-Unnamed_1
Genes (28): ALDH3B2, ATP6V0D2, BEND5, CCL2, CCN1, CCN2, CGB8, COL11A1, FAP, GLDC, HCN1, HMGCS1, IL13RA2, ITIH6, MME, MMP8, MUC7, MYO5B, PMEL, POSTN, RGS1, SHISAL1, SLC7A11, SLITRK6, SPTLC3, UCN2, ZBTB20, ZNF429

Column: 18_2022_4364_MOESM3_ESM.xls-YUGEN8_vs_Cl_1A-Unnamed_1
Genes (35): ACP5, CA11, CADPS, CAPG, CCL2, CD22, CD68, CENPK, CGB8, CTSK, CTSS, DKK1, EGR1, EPAS1, FAP, FMOD, FSCN1, GALNT5, GPC6, H2BC14, MMP1, MVP, NDC80, OLFML2A, OLFML2B, OLFML3, PXDN, QPRT, RGS1, RUMY4, SERPINF1, SLC67A1, SMAGP, TCN1, ZNF430

Column: 18_2022_4364_MOESM7_ESM.xls-Sheet1-Unnamed_0
Caption: Supplementary Table 5: List of dysregulated ECM proteins in FMOD-/- and SOX2/FMOD-/- Cl.2A cells (XLS 34 KB)
Genes (59): A2M, ADAM12, ADAM23, ADAMTS4, ADAMTS9, BDNF, BMP6, CCL2, COL11A1, COL11A2, COL6A2, CST1, CST3, CST7, CTSD, CTSK, CXCL1, FAP, FBLN1, FGF12, FMOD, FREM1, HAPLN1, HSPG2, IGFBP5, ITGA11, ITGA2, ITGA3, ITGB4, ITGB8, JAM2, JAM3, LAMA3, LAMA5, LAMB3, LAMC2, LIF, MMP1, MMP13, MMP14, MMP15, PDGFA, PLOD2, POSTN, PRSS12, SDC4, SERPINA3, SERPINA5, SERPINB7, SERPINB8, SERPIND1, SERPINF1, SPOCK1, SPP1, TFPI, TGFA, TINAGL1, TNC, TNFAIP6
